Paper: PMC3002949
Source: Rummagene, which extracts columns of genes from supplementary tables. Genes are given as human symbols even where the study used another organism, and not in the table's order.

Column: pone.0015246.s003.xlsx-GENES_RWANDA_MAP-RefSeq_genes
Caption: Complete lists of genes affected by CNVRs in all three maps are given in **Table S1**  (XLSX)  Click here for additional data file
Genes (251): MGAM, PTPN1, TBC1D22A, NTM, SH3YL1, BCAS1, GSTA1, ALG1L2, DCC, CYP4F12, OLFM3, MAPK10, PHACTR1, GRHL2, RB1, JAK2, STK32B, NKAIN2, IMMP2L, EYA1, ZNF519, NBEA, GNA12, DNAH11, EYS, ZNF385B, RBFOX1, SNX29, OR8B3, PLGRKT, BICD1, NLGN1, PATJ, COBL, LSAMP, ULK4, TRIM67, PRKN, ADAMTS3, CAB39, SGCZ, PDE4B, NAV2, MAGI1, BMPR2, TPO, WNK1, MCPH1, NELL1, POU6F2, TMTC2, DEFB108B, PNPT1, INVS, LHFPL3, CA10, LRGUK, ALK, HCN1, GUCY1A1, PFKP, ADAMTS18, GALNTL6, NAT1, SLC28A1, TCTN3, LRBA, EPHA3, CACNA2D3, FANCA, WWOX, PTPRT, SCD5, CNTNAP5, LIN52, SIK1, RSRC1, KIAA1217, DNER, PRSS23, MB21D2, XKR4, SAYSD1, FAM90A1, UGT2B28, PDE4D, USH2A, LIPC, MACROD2, KCNK2, CALN1, KANK1, UGT2B10, NEGR1, DOK5, TCERG1L, MYO1E, BRINP3, SCAPER, RFX7, KHDRBS3, MRGPRX1, HHAT, DPP10, SLIT2, OR4A16, TPTE2, GRID2, MTNR1B, TOP3B, MTUS1, TUSC3, RALYL, SOCS5, PTPRD, RFPL4A, FGF1, LHFPL6, NME7, MCEE, FRMD4B, CWF19L2, MPP7, CEP20, LGALS9, FARS2, CDH2, CDH8, HS6ST3, OR4L1, VWA3B, HSD17B13, CDH13, HK2, ANKS1B, CDC27, OR4F5, KCNIP4, CLCC1, SMCO4, ZFP14, COMMD10, NCKAP5, OR6K6, NKAIN3, CHN1, TBC1D32, KIF1B, GPC5, TPTE, ZFAND3, DOCK8, DPY19L2, QRFPR, MERTK, GPR158, SMYD3, ATG7, TMEM132C, TMEM51, OR6Y1, DUSP22, RABGAP1L, PSD3, RDH16, AK5, ELOVL6, CAMTA1, PPP3CA, CHRNA7, BRAF, XIRP2, BNC2, PDGFRL, NRXN1, SFMBT1, VAV2, BORCS5, PPA2, GPR39, ARHGEF10L, BHLHE40, CTNNA3, FHIT, APBA1, TMEM108, NPSR1, PRKG1, SLC8A1, SIRPB1, CPA6, SMCO2, PCDH9, CNTN4, FBXL7, ZBTB20, TP63, MTHFD2L, NRG3, LRP1B, SNTG1, CACNB2, MAGI2, CDC42BPB, ASB13, FFAR3, TNR, SUGCT, SPATA31A6, HOPX, DMBT1, NME8, RAB3C, ZNF257, FAM47E, MARCHF1, RPS6KA2, PRKCH, SLC2A13, OR5P2, DDX11, EPHB1, CTDSPL, ITGA8, TTC23, KCTD7, STAC, CSMD1, AGBL4, COMMD6, CADPS, DENND2A, ANKRD36B, SDK1, SNRPN, NAALADL2, VAV3, TMEM132D, TSPAN5, CLCNKB, ALLC, SCP2, TMEM45B, PLD5, EVC, CCSER1, TNS1, KLHL25, LAMA2, RHD, TRPM1

Column: pone.0015246.s003.xlsx-Pop_spec_genes-Genes_overlapping_with_Swiss-specific_CNVRs
Caption: Complete lists of genes affected by CNVRs in all three maps are given in **Table S1**  (XLSX)  Click here for additional data file
Genes (1232): MB21D2, POU6F2, ZNF665, CCL4L2, TUBB3, TRIO, EDEM1, USP17L2, GLG1, PRR20E, NCBP2, OR51S1, SLC2A3, NBEA, RAP1GDS1, ACOT1, BAGE, CTNS, IFNW1, ARHGEF10L, FAM135B, PCSK2, PTGS2, ZNF716, ARPP21, GCNT2, MRM2, AVEN, SV2C, SFMBT1, IFNA7, GOLGA8A, ENTPD3, RPA3, COL28A1, DEFA3, FOXD4, ALLC, CLCN7, OR2A1, F2RL1, OR2T34, SPECC1, PLEKHG4B, TCTN3, ADGRG7, CADPS, LRBA, RAMP1, TSPAN1, ZNF438, KIR3DL1, PATJ, RB1CC1, KRT33B, NBPF4, DEMA1, NAALADL2, USP18, IFNE, GTF2H2C, OR5D13, FAM43A, HACD4, HSD17B13, PCDHA10, DMBT1, BRINP3, HHAT, ANKFY1, FAM90A8, DEFB105A, BAGE3, PCDHA9, MAGI1, KRT83, MPHOSPH8, FAM90A14, TAS2R31, SYCE1, CTDSPL, UBE2G1, ODAM, PIK3CA, GPR158, RGPD2, B3GAT1, NADK, OR4C45, SPAG11B, BTRC, KRTAP12-1, SPSB1, CDC42BPB, OR5L1, HOPX, IFNA2, TAS2R43, DEFB108B, CALN1, ADGRA1, AKR1C3, HFE, SNRPG, UQCC4, PSG2, CYFIP1, ACOT2, STRAP, OR4A16, RPS6KA2, ART5, SDK1, FAM131C, TP53TG3B, IFNA1, HLA-DQB1, PSG8, OR4L1, RPL35A, CNTN4, PKD1L2, INIP, OPCML, NAT8, HSPB7, OR4S2, ZNF267, PPP2R1A, CRCP, TCF25, CENPQ, GH2, CCDC74B, NPBWR1, IQGAP1, CNTN6, OR4F6, PPP2R2C, RSRC1, CROCC, FHIT, CLCNKB, C1QTNF9, CLCNKA, TRIM6-TRIM34, MCPH1, PKNOX2, DEFA1B, KHDRBS2, LCE3D, EXO1, SPDYE2, POTEF, GSTT4, KIF25, CLDN23, ZNF792, FZD10, UNC13C, TTC7B, OR4M2, CYP2A7, CEP72, MBD3L4, ADGRE1, FARS2, ANO10, SIGLEC14, KIR3DL2, ZNF714, SENP5, PLEKHA5, DEFB104B, PSG1, CACNG2, CFHR4, NBPF15, FOXRED2, KRT15, GLB1L3, PDE7B, KCTD7, PPP3CA, VPS9D1, OR4S1, TRIM61, THAP7, SMARCA2, FCGR1A, ICA1, ZNF595, POTEB, TTC23, FCGR3A, TUBA3E, OR52A5, BMPR2, SPATA31A6, CYBC1, EFCAB13, FFAR3, SANBR, FN3KRP, PCDHA4, SLC35E2B, CLCA4, FCGR2B, PTPN20, TSR3, NIPA2, LCE2C, PRAG1, PRB1, IFNA6, TRIM6, DIP2A, GPHB5, MZT2A, POMGNT1, MTLN, FAM47E, ETFBKMT, ZNF277, PRH1, HRC, NPSR1, ZNF28, GNA12, OR4K1, FAM86B1, DEFB104A, DPP10, OR10G8, PTX4, CSH1, NGLY1, EVC, H6PD, LRRC41, NOMO3, IFNA21, ELOVL5, OR11H1, SIK1, NUTM2D, MTNR1B, CCSER1, KIR2DL3, POTEG, ANKRD30BL, METTL22, NME7, IFNA17, OR4C13, RIPPLY3, UGT1A3, BZW2, MALL, PSG3, CDK11A, TMEM51, SYT10, KRT84, PRR27, C8orf33, DEFB106B, TULP1, MRGPRX1, LCE3B, HNRNPCL1, KRTAP12-4, ZFAND3, ZNF443, MAPK10, PRR20D, DOP1B, IFNA13, SIGLEC5, COX10, VAV3, ZNF804B, RBFOX1, CCL24, HLA-A, OR10G7, ZNF750, GPR148, ITGA8, LCE1C, SPINT4, GTF2H2, KPRP, ELOVL6, OR51A2, AMY1B, DEFB103A, IL4R, DRC9, JAK2, TMEM132D, INVS, IFNA4, SLC28A1, GSTT2B, GRID2, MED15, TMEM179, CAB39, CD6, MELTF, GSTT2, VWA3B, AFDN, NIPA1, HSD3B1, TRIM49, UGT1A9, PSG9, OR51A4, CAMTA1, GTF2H2C_2, COMMD1, KIAA1217, KLHL9, LGALS9C, DPY19L2, DDT, GSTT1, POTEH, MUC4, EPS8, CLEC18C, RIMBP3B, CSMD1, TRIML2, GRM5, PRAMEF4, KRTAP10-10, SPAG11A, BTNL8, OR51L1, ARL17B, OR5D18, ZNF468, RGPD1, OTOA, MIB2, RAB3C, CDRT15, FKBP5, CNTNAP5, NCKAP5, POTED, ZNF138, TBC1D3C, ATXN1, LURAP1, OR52E2, OLFM3, ZNF596, UGT1A5, P2RX6, USH2A, SHPK, PDXDC1, LRP1B, SNX18, MAST2, SSU72, TPO, TMEM132C, ATG7, ZNG1A, LRGUK, FANCA, TCERG1L, OR2G6, RASA4, TBC1D32, OR4F15, LSG1, APOBEC3C, NRXN1, ADAMTS17, PDK1, DEF8, SNX30, ZMYM2, OR4F21, MTAP, CCL3, LRRC37A2, INSL6, RFWD3, PGD, SLC2A14, CHRM5, CLEC18A, OR52J3, DUSP19, FOXD4L6, CTAGE4, GLCCI1, SCD5, BLTP3A, LILRB3, MBD3L2, OR4A47, CORT, PARP4, KIAA1586, LILRA5, FRG2B, ZNF836, SLC25A24, IGSF6, PSG4, CLCC1, RALYL, EXOC4, KIAA1958, NUDT1, KNDC1, CADM2, CDK11B, COBL, KRT34, BTNL3, ABAT, SPATA31A5, KRABD5, MLIP, LGALS8, NCAPG2, MARCHF1, IFT140, ACAD10, PPIAL4A, LCE1E, ATP9B, MIOS, TFG, MCEE, GYPA, NOMO1, PPP2R5E, CKMT2, POLR2J2, ZNF276, CCT8L2, XKR3, CFHR3, PIGZ, HLA-DRB1, CHMP1A, UHRF2, ACTN2, FAM25G, SOCS5, APOL1, RHCE, MAGI2, DENND2A, TRIM67, DEFA5, PIGX, ZFP37, HAUS6, FAM25C, CSNK1D, DEFB126, TRIML1, KRT86, HS6ST3, WASHC2C, PFKP, TNR, TIMCC, SYT15, CDRT4, UTF1, RLN2, PTPN18, EYA2, THBS3, NLGN1, ZNG1F, CPA6, MICA, PLEKHB2, MAPK1, HEATR4, IMP4, HSD3B2, CFHR2, KIAA1755, AK5, OR2T5, DTX2, UNKL, AMY1C, PRAMEF10, ZNF705D, GYPE, NSUN4, KCNK2, MSR1, OR5D14, DEFB106A, SPNS3, OR2T3, CELA3B, SLIT2, PMP22, PIGB, FAM90A7, ZNF519, AKR1C8, KRTAP12-3, SNRPN, DRC4, KRT19, ZNF799, PDZD2, METTL9, ESR1, RDH16, NXPH1, DGCR6, OR4C11, MLKL, ZSWIM5, PRKCH, CALD1, FAM168B, OGFOD3, GALM, ZMYM5, ZNF813, ALK, KHDRBS3, SFTPA2, CLEC18B, FRMD4B, HLA-DQA1, CEL, CHST5, EPHB1, TYW1B, OR13C2, RAB27A, LCE3A, SRSF7, DEFB105B, TRAK1, PRAMEF9, FAAH, LSAMP, HLCS, ANXA8L1, OR13C9, MC1R, TMPRSS9, FAM153A, DOCK8, YTHDC2, PDE4B, SPDYE2B, DOK5, IMMP2L, ALPP, KCNIP4, CNTNAP2, SLFN11, ZNF736, TP53TG3, RUBCN, DEFA1, AKR1C2, PPP3CC, PPIAL4D, PRB2, FYTTD1, PRSS2, MPP7, FAM86B2, DNAAF4, PIP, GNPTG, CES1, EQTN, CCL4, REEP5, ZNF761, LCE3E, SPPL2C, GK5, ORM1, ADAM8, HBZ, ZNF732, DERA, PLA2G4A, NEDD4, SLC7A4, TCAF2, LIN52, ORM2, TBC1D3F, VANGL1, CRHR1, ZNF618, TAS2R46, TRPM1, WDR64, RIMBP3C, S100B, SPATA2L, CPNE8, MAPKAPK5, GUSB, PPIAL4F, BAGE5, PCDH9, DCC, DEFB125, TUBA3D, H2BC18, MEIG1, SPATA31A7, HIP1, MTG1, CD5, PCDHA6, SGCZ, PSG7, CACNB2, CCL4L1, KIF26B, TMPRSS11E, RBM44, IFNA5, SH3GL2, CFHR1, MTX1, AMY2A, UGT1A10, FRMD1, OR4K5, EYS, SAYSD1, NKAIN3, RAPGEF4, FAM185A, SLC2A13, TMTC2, ZNF141, HEATR1, PLD5, SDHA, CCPG1, NAIP, LIPC, SMPD4, VKORC1L1, ZNF479, LHFPL6, PPA2, PRR4, PRR20C, BNC2, LINGO2, SPATA31A1, CDH2, KIR2DL1, TUBGCP5, AIFM3, OR2T29, DHRS4L2, PCDHA1, CASQ2, ZDHHC11, OR2T11, PRAMEF2, PDGFD, GOLGA6L6, PRAMEF6, OR5D16, ALKAL1, ZNF717, SPEN, SMYD3, GOLGA6L1, AKNA, ZNF680, KRTAP10-11, PTCHD3, APOD, MTMR3, FOXK2, THADA, PDGFRL, PRKN, UGT2B10, FGGY, LCE1D, NAT1, ALDH2, BIRC6, MUC20, NOMO2, PCDHA2, ACTR1B, NFATC1, ZNF107, RHD, FAM90A9, UBE2I, PPM1F, COL27A1, ARL17A, PTPN1, DEFB4A, VAV2, ANTXRL, OR4C6, FCGR2C, SLFN12, TMEM50A, IFNA14, LILRB5, ZNF92, SERPIND1, EYA1, GUCY1A1, STK32B, XRN1, TPST1, CRKL, OR4M1, DNAH11, ZNF257, NTAN1, GRHL2, XKR4, ANKS1A, CELA3A, GRK3, SNTG2, FRG2C, MACROD2, KCNJ12, SCAPER, RB1, CHN1, APBA1, OXSM, PCDH15, DAB1, SLFN13, AGBL4, KIR3DL3, PDPR, PTPRM, DMBX1, SNAP29, GYPB, LGALS9, BHLHE40, LIN7B, MTHFD2L, IGSF11, APOBEC3A, KLHL25, GCLC, OR52R1, ZNF705G, BAGE4, PSG5, POLDIP3, SLC7A2, PRR20A, SIRPB1, NBPF1, PRAMEF1, SLC39A14, PDE4D, EML4, ALG10, MKNK1, EDARADD, POTEM, KNCN, SPATA45, LILRA6, SH3D19, RRN3, MDGA2, MTUS1, DBNDD1, FAM90A1, VAT1L, BFSP1, KANK1, ALG10B, GALNTL6, NELL1, PI4KA, KIR2DS4, POLL, CDKN2A, PPIAL4E, ZNF268, FAM90A10, AOPEP, TMEM231, HIC2, DISC1, CACNA2D3, PCDHA3, TOP3B, OCLN, SMCO2, ANKS1B, UGT1A4, PRAMEF7, CCDC170, TEK, OR2T10, LRRC14B, CNTNAP3, ZNF430, FAHD2B, HEXD, TM2D3, NOS1AP, ARMC3, RPS3A, PAK2, OR51F2, COX5B, ZNF718, SUGCT, KRTAP12-2, RNASE3, TEKT3, RFX7, SLC35F2, SNRPC, OR2A42, ARHGAP11B, ABCA13, ERBB4, TMEM232, AADAC, GSTM1, MAPT, AKR1C1, DUX4, EVPLL, ZNF300, BICD1, CLEC3A, RLN1, PLAG1, AHR, TBCD, OR8U8, NARF, LILRB4, CYP2B6, FGF1, OR51V1, EPHA3, HS3ST3B1, MYO1E, VMA22, OR52E4, CNTN5, DOCK1, PTPRN2, ZNF10, WWOX, LAMA2, TMEM18, ASL, ANKRD36, NRG3, TBC1D3B, SPATA33, GAB4, CTNNA3, HYDIN, PHACTR1, ADAMTS18, SCP2, CHRNA7, ASB13, TUBGCP2, NKAIN2, ZFP14, POTEE, ITPR1, DRD5, AGAP4, ANGPT1, TPTE2, HCN1, KIF12, PLGLB1, KANSL1, USP34, BRAF, THSD4, ULK4, PCDHA8, OR6Y1, TRIM74, CCDC127, CCL18, DENND5B, GSTA2, TMEM108, UGT1A6, DNER, SEC22B, OR52N1, FAM90A18, MISO1, DEFB127, ZFP42, SH3YL1, COMMD10, DPEP1, FBXL13, PRAMEF11, PTPRD, OR52N5, LILRB2, ALPG, OR8B3, NXN, ARHGAP11A, CDKN2B, TARS3, WASHC2A, CDH8, OR51T1, CFDP1, CDK10, UNC5C, CA3, OR2T2, RASGEF1C, NSF, RAB40B, CYP4F12, RFPL4A, PHACTR3, PRKG1, BAIAP3, KRTAP2-4, CWF19L2, IFNA10, GOLPH3, TEX19, SPIRE2, TAS2R19, LRRC37A, SPATS2L, SPRN, GPR39, OR2T27, CYP2A6, ADAMTS3, PPP1R2, OR4N2, ST18, TARP, ZNF140, TNS1, PIWIL2, FOCAD, XIRP2, FBXL7, LRFN2, OR4N4, TPPP, WDR45B, PRTG, NAV2, PPFIA3, LRCH3, ZBTB20, KIF1B, CCL3L1, PPIAL4C, UGT2B15, DOK6, RBFOX3, PSD3, UPK3B, ART1, KIR2DL4, TRPM4, ZNF737, RRP7A, PEX14, ARHGEF4, DHRS4, EIF3D, TUSC3, PCYOX1, TAS2R39, CEP20, OR5M10, RPN1, OR4P4, FCGR3B, NEGR1, OR13C5, DEFB128, PRAMEF8, TBC1D22A, NPHP1, SERHL2, RAD54L, SECTM1, LCE2B, WNK1, PCDHA7, SNTG1, CKMT1A, POM121, CDC27, PRODH, RABGAP1L, CNTLN, MGAM, NUTM2A, GLDC, TGM2, LOC391322, CA2, TTLL2, ZNF385B, TSPAN5, PCDHA5, PPIP5K1, ZNF16, AMY2B, ILRUN, RNASE2, SMCO4, CNBD1, OR11H12, POMZP3, DEFB109B, FCGR2A, IGLL1, DCLRE1C, ANKRD36B, UGT1A7, DEFB107B, GSTM2, UGT2B17, TELO2, DDX11, UGT1A8, GPRIN2, FBXO25, MAD1L1, PINX1, CYP2E1, ADAM22, BTN2A1, STRC, CD7, AKR1C4, ARHGEF35, DDTL, CCL26, DEFB107A, LCE3C, KRT85, OR4K2, TXN2, SPDYE8, TPTE, SIMC1, DEFB131A, LCE1F, LILRA4, ENTREP2, C14orf180, GPC5, DLG2, GOLGA8B, LZTR1, BTNL9, C19orf73, PSMD7, TTC27, PCDH20, OR2V2, DNAH5, PTPRK, UNC93A, AMER3, BCAS1, PYGO1, APOBEC3D, OR2A7, NEDD4L, PRR20B, DRICH1, CHRFAM7A, AMN1, TENM2, ZNF626, IFNB1, PSG6, SLC1A1, SLC8A1, PSPC1, ARHGEF5, TRPV1, TSNAX, TMEM45B, OR6K6, FN3K, ZNF557, DEFB130A, IFNA8, MMP23B, IRGM, VENTX, CBR3, MMP26, UGT2B28, TSPEAR, FAM90A19, CA10, MYH9, TP63, HLA-DRB5, CCDC154, LHFPL3, H3C13, LMLN, QRFPR, OR52A1, OR4C3, MZT2B, LILRA3, MBD3L5, SFTPA1, ANXA8, PLGRKT, RSL24D1, NUP35, OR4Q3, VPS54, ALG1L2, SNX8, OR4F5, RNF216, COMMD6, BRD9, PNPT1, OTOP1, ZNF30, GTF3C5, CATSPER2, CCL3L3, ZNF774, TDRP, BTN3A3, GSTA1, DEFB103B, NME8, HAO2, OR4C12, APOL2, DOCK4, DUSP22, DFFA, SAMSN1, APOBEC3B, CHL1, DEFA4, PIK3R3, CDH13, OR5P2, RPRD1B, KCNMB4, PTPRT, UTS2R, DDI1, NTM, UQCRH, NPRL3, BORCS5, ZNF85, AMBP, SLC4A4, LTBP1, AKAP13, KPLCE, SHLD2, STH, CKMT1B, IFNA16, WDR72, OR2T35, GLB1L2, MERTK, HSPA6, HK2, MBD3L3, STAC, CACNA1C, AMY1A, PRAMEF5, OR5L2, SNX29, KLK15, PRAMEF22, PLGLB2, TAF11, PSG11

Column: pone.0015246.s003.xlsx-Pop_spec_genes-Unnamed_6
Caption: Complete lists of genes affected by CNVRs in all three maps are given in **Table S1**  (XLSX)  Click here for additional data file
Genes (491): GK5, KCNJ12, AADAC, CFDP1, LILRB4, ZNG1A, HSD3B2, RGPD1, LILRA4, RGPD2, PLA2G4A, TAS2R31, PINX1, KRT83, GSTA2, CSH1, ZNF85, LZTR1, FZD10, SERPIND1, DISC1, P2RX6, CHMP1A, CDKN2A, OR51T1, METTL9, SNTG2, TCF25, ALG10B, MALL, REEP5, ZNF665, CCDC154, STH, PLEKHG4B, SFTPA1, C1QTNF9, CCL18, FN3K, OR4C45, SPDYE8, EXOC4, BLTP3A, LCE3E, SEC22B, TBCD, AKR1C8, SDHA, ENTREP2, PDGFD, SPIRE2, KHDRBS2, SH3D19, MC1R, PHACTR3, SRSF7, VPS54, CRKL, OPCML, ZNF438, ZNF268, MTLN, HAO2, CNTNAP2, PKD1L2, RAB27A, SNAP29, ABAT, FCGR1A, ACTN2, IL4R, THAP7, OR4C13, SPATA45, TMPRSS9, CCL24, LRFN2, KNCN, PPP2R2C, DUSP19, TFG, PARP4, CLCN7, SLFN11, DDI1, KIAA1586, CDRT15, MTMR3, DEFB127, OR51F2, ZSWIM5, TMEM179, FGGY, KCNMB4, GALM, TAS2R46, EDARADD, UQCRH, F2RL1, NUP35, IGSF11, MED15, LGALS8, CLCNKA, HEATR1, HAUS6, DEF8, BTN3A3, SHLD2, IFNW1, MELTF, DOK6, PPM1F, SPINT4, ZMYM2, ITPR1, ZNF626, MICA, MMP23B, PIGX, AHR, AKR1C4, ERBB4, KLK15, FAM153A, TAS2R19, CCDC127, ENTPD3, TRIM74, FN3KRP, ZNF774, MSR1, GLB1L2, CEP72, CDRT4, GAB4, CYFIP1, LILRA5, OTOP1, DEFB128, ANKRD30BL, FOXD4, DAB1, ZFP37, GRM5, NPBWR1, RUBCN, PIP, IFNA6, IFNA13, CKMT2, OR4C12, CALD1, PIGB, CENPQ, FAM131C, PPP1R2, UNKL, TSPAN1, SHPK, IQGAP1, APOBEC3C, HLA-DQB1, C14orf180, PPP2R5E, CACNA1C, IFNA1, CNTN5, CNTLN, H3C13, KLHL9, CRHR1, CD6, SLC1A1, IFT140, FAM135B, LILRB2, PRTG, NCAPG2, NPHP1, PSMD7, NCBP2, BIRC6, PRAG1, PSPC1, AIFM3, IFNA4, ZNF276, EVPLL, MLIP, XRN1, GCNT2, FAAH, RAD54L, GH2, KRABD5, RASA4, OR2V2, SNRPC, STRAP, LINGO2, FOCAD, CPNE8, ZNF714, ALDH2, ZNF750, SLFN12, PPP3CC, COMMD1, TEKT3, NSUN4, DEFA4, SAMSN1, PCDH15, ZNF277, PLEKHA5, PDZD2, MDGA2, SPDYE2, WDR72, ADGRE1, IFNA2, LCE1C, CHST5, HSD3B1, AOPEP, BAIAP3, OR51S1, CLDN23, IFNA21, ADAM22, APOD, SLC25A24, PCDH20, HSPA6, OXSM, TRIM49, PIWIL2, HSPB7, TELO2, XKR3, GCLC, MIB2, CCT8L2, NOMO3, PTCHD3, CHRM5, PI4KA, MPHOSPH8, ARMC3, LTBP1, RRN3, SV2C, SLC7A2, OR4S1, OR4C3, ANKS1A, RAB40B, PPIAL4F, SNX18, CADM2, AVEN, SPATS2L, H6PD, SLC39A14, HIP1, AKR1C2, ZNF138, UQCC4, RASGEF1C, UBE2G1, UBE2I, TSR3, FYTTD1, WDR64, SPDYE2B, NTAN1, EYA2, ZNF813, RNF216, SPNS3, ZNF107, DBNDD1, PIK3R3, DEFB126, CCL4, PIGZ, UNC13C, TARP, PRH1, EPS8, ATXN1, WDR45B, PMP22, SMARCA2, TRIML1, ZNF141, RPS3A, METTL22, LRCH3, DPEP1, PTPRK, HYDIN, LCE1F, ILRUN, CNBD1, ZNF267, EDEM1, DMBX1, IFNE, IFNA10, PRR4, FCGR2A, ALG10, SYT10, THSD4, ZNF717, ACTR1B, PTPRM, SSU72, DNAAF4, MISO1, PAK2, DRC9, NBPF4, KPLCE, CASQ2, VPS9D1, KRT86, ZNF732, PPIAL4D, DOP1B, MAPT, TUBB3, ABCA13, ZNF761, AKAP13, RPRD1B, CCL26, RHCE, VANGL1, NOS1AP, HACD4, GOLPH3, MTAP, PRAMEF9, PIK3CA, GLB1L3, SPECC1, NXN, HLA-DQA1, TTC27, FRG2C, LRRC14B, IFNA8, CLEC18A, SPPL2C, TRPV1, ZNF680, ACAD10, TAF11, APOBEC3D, EML4, COX10, NIPA1, BTN2A1, HLCS, LILRA3, ELOVL5, TAS2R39, GPHB5, RPL35A, HS3ST3B1, MAPK1, SLC35F2, IFNA16, NADK, H2BC18, BTNL9, NUTM2A, GLG1, TM2D3, RPN1, POLDIP3, ZMYM5, PTX4, TMEM231, BZW2, CDK10, ZFP42, SPSB1, POLR2J2, LRRC41, NEDD4, AKR1C3, TUBGCP5, IFNA14, CYBC1, ZNF804B, DERA, FOXK2, TGM2, SLFN13, BTRC, ARPP21, AKR1C1, KIF26B, MAST2, PKNOX2, IFNA5, CBR3, ZNF736, UNC5C, RBFOX3, B3GAT1, RSL24D1, THADA, ZNF10, GYPA, ANGPT1, ADGRG7, TMEM18, PLAG1, DRD5, NGLY1, IGSF6, IFNB1, ZNF430, LURAP1, SENP5, TMEM50A, CCL3, POLL, NIPA2, ANKFY1, PYGO1, LCE3D, EXO1, KRT84, ZNF140, KPRP, SH3GL2, MAPKAPK5, SFTPA2, POM121, IFNA17, CCPG1, USP18, KIAA1755, CDKN2B, DEFB125, OR52E4, RAP1GDS1, SPATA33, ANO10, MKNK1, YTHDC2, PTGS2, DLG2, DRC4, EFCAB13, GNPTG, INSL6, COX5B, TMEM232, WASHC2C, OR52R1, TAS2R43, CNTN6, OR4A47, TARS3, NEDD4L, TRIML2, DOCK1, CLCA4, CHL1, OTOA, TENM2, AGAP4, TTC7B, POMGNT1, LMLN, RIPPLY3, SPATA2L, KRT85, NARF, IFNA7, CTNS, SLC4A4, TSNAX, CD5

Column: pone.0015246.s003.xlsx-Pop_spec_genes-Unnamed_7
Caption: Complete lists of genes affected by CNVRs in all three maps are given in **Table S1**  (XLSX)  Click here for additional data file
Genes (352): MTHFD2L, NCKAP5, DNAH11, ZNF30, ZFAND3, LIN52, ICA1, EQTN, KRTAP12-4, TRIM61, AK5, OR6Y1, KRTAP12-1, MPP7, LHFPL6, CYP2B6, UGT1A7, OR2T3, TXN2, POTEE, CNTNAP5, TMEM132D, TRPM4, NAT1, TEK, GUCY1A1, INVS, GUSB, RFWD3, MARCHF1, GPR148, NKAIN3, INIP, DNER, LSAMP, TTC23, BRD9, MRM2, MB21D2, OR2T2, TRPM1, BMPR2, FAM43A, C19orf73, TRIM6, IGLL1, GSTT2B, ALK, CDC42BPB, CDC27, KCNK2, FAM47E, EPHB1, BNC2, TCAF2, OR8U8, LRGUK, GSTT2, PEX14, SNX30, PPA2, RB1, MCEE, MTNR1B, TRAK1, PTPRT, FGF1, UHRF2, ORM2, PGD, CADPS, SNRPN, MYH9, ARHGEF10L, COMMD6, MEIG1, RLN2, HCN1, DEFA3, OR10G7, SPEN, OR5L1, RFPL4A, APOL2, ATG7, TRIM67, CACNG2, ZNF28, HBZ, ETFBKMT, CA2, LGALS9, VWA3B, ZNF519, AMER3, AMBP, NPRL3, TPO, GPR158, BFSP1, AMN1, RAMP1, UGT1A3, VAT1L, FAM185A, DENND2A, FRMD4B, DNAH5, TRIM6-TRIM34, SLIT2, LAMA2, CHN1, XKR4, PTPN1, EIF3D, USP34, S100B, VAV2, BRINP3, FBXO25, SLC2A13, SNX8, ZNF618, MIOS, ODAM, OR5M10, XIRP2, UNC93A, SNX29, FOXRED2, BRAF, CORT, KHDRBS3, HK2, MERTK, ITGA8, MYO1E, MMP26, TIMCC, CNTNAP3, BTNL8, SMCO4, EVC, TBC1D22A, FAM168B, HS6ST3, PHACTR1, LCE2C, DEMA1, AKNA, NFATC1, PCSK2, LHFPL3, CLEC3A, COMMD10, CYP4F12, HOPX, KIAA1958, SAYSD1, DOK5, OR51V1, OR5D13, KCTD7, SIGLEC5, TDRP, CACNA2D3, PPP3CA, DEFB108B, OR5D16, PDE4B, FRG2B, SPATA31A1, RFX7, KRTAP12-2, OLFM3, PLD5, ORM1, COL28A1, MLKL, CA3, BICD1, SCP2, OR10G8, KRT19, ATP9B, IRGM, GLCCI1, HHAT, RPS6KA2, MTX1, PFKP, ST18, OR52J3, OR13C9, C8orf33, TTLL2, PCDH9, COL27A1, PLEKHB2, PDE7B, MZT2A, ADAMTS3, UGT1A10, KRTAP12-3, CA10, OR5D14, NBEA, GPC5, SOCS5, NPSR1, DCLRE1C, ZNF443, LRP1B, PRR27, UGT2B10, LCE2B, CACNB2, PRKCH, OR13C5, KLHL25, CCDC170, CDH2, KIF12, ESR1, UGT1A8, PCYOX1, DDT, POU6F2, OR52A5, NEGR1, SANBR, ARHGEF4, ADGRA1, DENND5B, KRTAP10-11, FBXL13, CPA6, ZBTB20, UGT1A9, RSRC1, DDTL, PDK1, COBL, ADAM8, TUBA3D, OR51L1, HRC, OR2T5, OR5L2, CAMTA1, NME8, CYP2A7, MAGI1, DFFA, SIMC1, PNPT1, OR4L1, TPST1, PPFIA3, SCD5, KNDC1, UGT1A5, THBS3, ADAMTS18, TMEM51, NTM, ZNF716, LIPC, ZNF257, ADAMTS17, TNS1, DEFA5, SGCZ, KRT34, MAD1L1, ARHGAP11A, SUGCT, SPATA31A5, TRIO, RNASE2, OR8B3, PATJ, OR6K6, PPP2R1A, GNA12, TUBGCP2, MCPH1, KRT15, UGT1A4, ZNF479, SNRPG, FKBP5, NUDT1, VENTX, TMEM45B, SPATA31A7, FARS2, CAB39, STK32B, ZNF300, BHLHE40, OR5D18, HSD17B13, CEP20, UTF1, GTF3C5, UGT1A6, NAT8, LCE3A, SLC28A1, TSPEAR, ZNF16, ASL, OR52A1, TMEM108, ULK4, RPA3, ZNF799, ZNF792, RBM44, NAV2, SH3YL1, APOL1, NXPH1, CLCC1, OR52E2, DCC, CRCP, LSG1, TNR, TMEM132C, DUX4, SMYD3, KRTAP10-10, KIF1B, RAPGEF4, ELOVL6, TBC1D32, ASB13, DIP2A, VAV3, TYW1B, OR4F21, OR4A16, ZNF596, TCERG1L, TULP1, OR13C2, DRICH1, ZNF836, LIN7B, TCTN3

Column: pone.0015246.s003.xlsx-Pop_spec_genes-Unnamed_8
Caption: Complete lists of genes affected by CNVRs in all three maps are given in **Table S1**  (XLSX)  Click here for additional data file
Genes (390): FOXD4L6, CDK11B, PLGLB1, KIR2DL3, ALPG, PRAMEF8, SPRN, LRBA, NBPF1, NSF, DEFB103B, MTG1, GSTA1, SCAPER, BAGE, DEFB107A, PSG11, ARHGEF35, GTF2H2C_2, CTAGE4, SIGLEC14, SNTG1, OR4Q3, PRAMEF10, ALLC, OR4K2, ALG1L2, VKORC1L1, RALYL, ARL17B, GSTM1, SFMBT1, OR4M1, FAM90A10, CROCC, PRKN, ZDHHC11, ZNF595, ACOT1, PCDHA5, KANSL1, CELA3A, EYA1, MBD3L3, HLA-DRB5, FAM90A8, POTEH, PSG8, CDH13, DOCK8, NME7, BAGE5, HNRNPCL1, TMPRSS11E, PPIAL4C, OR51A2, LCE3B, NRG3, PSG4, LCE1E, ANXA8L1, RHD, HLA-DRB1, MBD3L2, DTX2, KIF25, MRGPRX1, CALN1, DEFB104B, GTF2H2C, FFAR3, MMP23B, AMY2A, CSNK1D, HFE, PCDHA2, SECTM1, HEXD, ANKRD36B, PRAMEF5, OR2T35, JAK2, ZFP14, PDE4D, GOLGA6L6, OR2T29, CLEC18C, CFHR1, DEFB4A, OR4N2, NRXN1, ZNF737, FANCA, PCDHA4, TPTE2, PPIAL4E, CDK11A, DUSP22, RABGAP1L, FAHD2B, GTF2H2, USH2A, PCDHA7, OR4S2, LGALS9C, CFHR4, MGAM, DPP10, CCSER1, CLEC18B, PRR20B, SLC2A14, NAALADL2, OR4F6, GOLGA6L1, NUTM2D, SIRPB1, DHRS4L2, CWF19L2, PSG6, TBC1D3B, KRTAP2-4, PCDHA9, TOP3B, SLC2A3, BAGE3, OR4P4, DGCR6, KANK1, GRID2, WNK1, NBPF15, ALPP, LRRC37A, UTS2R, ANKRD36, BCAS1, CTDSPL, DEFB104A, PSG1, PTPRD, PCDHA8, OR4C6, CYP2A6, OR51A4, PRODH, GYPE, POTEF, OR11H1, APBA1, ZNF718, OR4F15, PPIAL4A, LRRC37A2, TEX19, PCDHA1, DMBT1, OR4N4, DOCK4, EYS, ANKS1B, FAM90A9, OR4K5, AMY2B, PDPR, TPPP, MTUS1, OR2T10, UGT2B28, SLC8A1, ZNG1F, GSTT1, PRB2, OGFOD3, DEFA1, FAM25C, GALNTL6, PSD3, DEFB106A, FHIT, CFHR3, WASHC2A, TP53TG3B, FAM90A1, SPATA31A6, NOMO2, CCL4L2, MAPK10, USP17L2, OR2T34, CATSPER2, DEFA1B, FAM25G, DEFB107B, PRAMEF1, ZNF705D, KIR3DL1, CNTN4, UGT2B15, KIR2DL4, OR4F5, CCL4L1, PCDHA6, CDH8, GPR39, PLGLB2, ZNF705G, TP53TG3, DDX11, RIMBP3B, LILRB3, CYP2E1, OR4K1, SYCE1, QRFPR, ALKAL1, RLN1, ZNF92, PTPN20, DEFB106B, AMY1C, RIMBP3C, DEFB103A, FCGR3B, PRAMEF7, RB1CC1, BORCS5, PRB1, ARHGAP11B, CCL3L1, KCNIP4, TBC1D3F, FCGR2B, FAM90A19, ANXA8, GSTT4, OR2A7, FAM86B2, OR11H12, IMMP2L, ARHGEF5, SERHL2, FCGR3A, PRKG1, NAIP, PRSS2, STAC, SIK1, KIR3DL3, LCE1D, OR4C11, ARL17A, PRR20D, PRAMEF4, SDK1, ACOT2, FBXL7, PRR20E, POTEB, TMTC2, AGBL4, PCDHA10, TP63, OR52N1, OR2G6, SLC35E2B, DEFB105A, SPAG11A, PSG5, TUBA3E, APOBEC3B, HLA-A, NOMO1, MUC4, AMY1A, OR52N5, ART5, UPK3B, GRHL2, CHRFAM7A, PPIP5K1, EPHA3, PRAMEF6, KRT33B, KIR2DS4, CD7, BTNL3, SLC7A4, POTEM, CCDC74B, MBD3L4, KIR3DL2, CEL, FAM90A18, POTED, PRR20A, RDH16, GLDC, SYT15, DEFB109B, AFDN, MBD3L5, OR4M2, PSG2, PCDHA3, CCL3L3, PSG3, GSTM2, APOBEC3A, CKMT1A, CKMT1B, GOLGA8A, TPTE, CTNNA3, CFHR2, ZNF385B, TSPAN5, NELL1, PSG9, RBFOX1, CHRNA7, CSMD1, FCGR2C, DEFB105B, PTPN18, FAM90A7, OR2T11, DHRS4, ZNF468, AMY1B, SMPD4, IMP4, STRC, ANTXRL, ART1, KIAA1217, POTEG, VMA22, PDXDC1, PSG7, PLGRKT, GRK3, PRAMEF22, RAB3C, FAM86B1, OR2T27, RNASE3, DEFB130A, NLGN1, ZNF557, LOC391322, LILRB5, GPRIN2, WWOX, CLCNKB, HEATR4, MAGI2, OR2A42, FRMD1, MZT2B, BAGE4, PDGFRL, TUSC3, RRP7A, LILRA6, HIC2, PRR20C, UGT2B17, OR5P2, PTPRN2, MACROD2, POMZP3, LCE3C, DPY19L2, CELA3B, TBC1D3C, NKAIN2, SPAG11B, PRAMEF2, GOLGA8B, PRAMEF11, GYPB, OR2A1, SMCO2, FAM90A14, OCLN, KIR2DL1, CES1, MUC20, DEFB131A
